Paper: PMC12024632
Gene lists read by software from the paper's tables and supplementary files (Rummagene). Names were converted to human gene symbols, whatever the organism studied; row order is not kept.

Column: biomolecules-15-00488.nxml-Table_2-Gene_Symbol
Genes (7): CDH1 EGFR HPRT1 JUN MAPK1 MAPK3 VIM
